Paper: PMC5474436
Gene lists read by software from the paper's tables and supplementary files (Rummagene). Names were converted to human gene symbols, whatever the organism studied; row order is not kept.

Column: mmc1.docx-1-Cluster_and_location
Caption: Supplementary material
Genes (6): C5, C4A, C6, C7, C2, C3
